Gene lists read by software from the paper's tables and supplementary files (Rummagene). Names were converted to human gene symbols, whatever the organism studied; row order is not kept.

Genes (6): DDIT3, RPL13, SLC2A1, SLC2A4, SLC2A8, SLC2A9
Column: v1.xml-Table_1-Gene

Paper: PMC13769153
